Paper: PMC12510517
Source: Rummagene, which extracts columns of genes from supplementary tables. Genes are given as human symbols even where the study used another organism, and not in the table's order.

Column: pone.0333933.s007.XLSX-Sheet1-STRING_Abbrevationb
Genes (44): DSP AJUBA KRT19 NEFM PRPH CKB KRT8 HSP90AA1 C9 SERPINB10 PPL HBB UBQLN1 APOA1 OPTN AHNAK MYH13 ATP5F1B FBLN1 HSPB1 PTGR1 WDFY2 ACTR3 MMP1 EHD1 TPM1 MATN2 TF LOC100653049 MAPK3 DPYSL2 MYH6 BTF3 FTL CSRP1 MYH7 GAPDH EML2 CLTB PRDX2 FLNA P4HB ITIH2 TNC
